Gene lists read by software from the paper's tables and supplementary files (Rummagene). Names were converted to human gene symbols, whatever the organism studied; row order is not kept.

Genes (76): TRAM1 CD80 IL10RA IFNG BTLA IFNB1 VDR PIK3CB NOTCH4 IL18BP IFNW1 RNASEL SCARB1 IDO1 TRAF5 HLA-A MYD88 STAT1 TANK IFNGR1 SLC26A9 CTLA4 CCR5 ICAM3 HLA-C IFNA6 CD81 IRAK3 IRF7 MBL2 HLA-B SIGIRR LRP8 APOA2 TRAF6 IFITM1 IL33R IFNA14 HAVCR2 IFNAR2 SOCS1 IFNA21 IL12A TNFRSF1A CD28 PIK3CA HAVCR1 IL2 IFNA8 IRF9 PIK3CG IFNA2 IRF3 JAG1 INPP5D EIF2AK2 SP110 CD180 CD86 ICOS TLR3 APOBEC1 TSG101 APOA5 IL12B CHUK NFKB1 TNFSF4 SLC4A10 IKBKB LAG3 TBK1 TNF TLR9 IFNA5 IFNAR1
Column: v1.xml-Table_1-Candidate_Gene_Symbol

Genes (14): TBK1 HAVCR1 TANK IL18BP SP110 IRF3 IFNB1 RIGI CD86 IRAK3 IRF9 INPP5D TNFSF18 TRAM1
Column: v1.xml-Table_3-Unnamed_4

Paper: PMC2853721
